Source: Rummagene, which extracts columns of genes from supplementary tables. Genes are given as human symbols even where the study used another organism, and not in the table's order.

Genes (1470): RAB12, FUT9, LZTFL1, ZNF141, ETV6, CSTL1, RHOT1, FAM227B, BTBD3, ZRANB2, CLMN, TAF5L, EME1, MED4, COPG1, AKR1B1, GPR143, NOX5, ERICH3, MICAL2, KPNA4, ZNF331, KLHL5, PRAMEF4, ZNF229, GULP1, ZFY, RIOK1, KRT76, RREB1, ADSL, CCDC17, AGTR1, CUL3, SLC25A42, CASP3, MRPS18B, BRD10, PDZRN4, LYPD3, CABYR, PSPH, CCNB1IP1, VEPH1, GCDH, ADHFE1, CCNF, GLB1L, BCL7B, NECTIN3, TRIM14, TNPO3, BANF2, ZC3H11D, SGIP1, FABP9, AKIRIN2, ITGB1BP2, PTPRS, GON4L, APLP2, PLAAT3, TMED10, TCEANC, GPM6A, OR1L8, GRB10, SP110, ZKSCAN4, BTN2A1, CTAG1B, STAT5A, NSUN4, H4C13, CR2, TRMT9B, PRPF3, SCG5, SHISA5, LPIN2, NUF2, USH2A, ZNF560, ERVFRD-1, ARNT2, TIGD6, CCNI, DCTN2, ADK, PRAMEF11, ERCC6, PCDHGA6, PRL, ZNF570, PALM2AKAP2, PAK3, SH3D19, RAPGEF5, PICALM, PPP2R2A, SLC5A5, P2RX5, TERF2, BNIP1, NCAN, BRINP3, TRERF1, CLEC5A, ZNF511, NRK, NUDT21, TERB1, PAG1, NCBP2, CIAPIN1, WDR31, SLC15A2, CPSF7, SPANXB1, SNRPF, EZH2, FPGT, SLC41A3, PCDHGB2, ZNF480, UFD1, SMARCA5, TMPPE, KRTAP26-1, SLC2A9, POLR2H, PXMP4, MCHR2, KANSL1L, LRP2, NXT1, ZNF45, CBX1, MUSK, SAT1, BCL2, EDC3, PCDHB8, SUOX, PCDHGA1, MORN4, LAYN, PNPLA7, GPRASP1, SPOCK3, ZNF177, ACAN, PTP4A2, DYNLT5, LDHB, GPD1L, MSH6, ZNF302, VMA22, GABRA3, MSS51, PCDHGC3, TP63, RPS10-NUDT3, MPHOSPH9, JOSD2, NR5A2, EIF4G2, FYB1, LYZL6, HEPACAM, HAPSTR1, KREMEN1, CLRN1, WASL, PFN2, ZNF430, PCDHGB4, MOGS, SEC13, NPIPB11, ZNF572, TPD52, DSG4, DAB1, SFXN3, SLC25A6, NUP35, RBM15, PPARD, NBEA, PARP15, BAZ2B, SIRT1, TRIM7, MAP3K7, PCDHB13, PSME4, TENT5A, UBE2E2, MEX3A, CD36, HMGB2, CKB, FSTL1, PCDH10, ZNF616, ITPKC, IL36G, AZGP1, R3HDM1, CAAP1, RNF152, RIGI, ZNF257, MED12L, ANKRD62, ITFG1, FCRL2, KIF2A, CSRNP2, RPL41, KRTAP10-6, HYCC2, CISD1, TRIM6-TRIM34, ZBTB1, HSPA2, ZNF354B, DNAJC24, C8orf33, ZNF736, MALT1, FNDC7, PDE2A, FRZB, COA3, PGGT1B, ZNF518B, ZNF772, MAP3K9, MNT, CT45A5, SRA1, KMO, MROH2A, SLC26A3, FAM124A, CCDC122, PITPNB, GSG1, TOLLIP, GPRASP3, DDX52, ZNF605, DMD, LAPTM4B, SLBP, HMGXB4, SUPT20HL2, BPGM, SNX14, SOS2, KIF24, ENTPD5, FGFBP2, OSTN, IL17F, TSC22D4, CT45A2, ARHGEF3, ZNF677, ZSCAN29, CHFR, PVRIG, HOXB9, LDHAL6A, CES4A, PDZD9, RABGAP1, CRYGB, KNOP1, CEP19, SHROOM3, CDCA8, PRDM10, FBXO9, HHIPL2, GLT8D1, ABCG1, VTI1B, PLAAT5, ZNF770, CROT, DUS4L, OGDHL, PON2, PTPN4, TMEM200C, CYB5D2, ASB4, MAPRE2, ADAT1, PCDH15, DGKB, BLOC1S5, MRPL48, DZIP1L, ARHGEF38, GRIA2, LEMD1, PLAAT1, ZFHX3, FARS2, TAOK1, MLLT10, CTAG2, BNIP5, PTCHD3, LTA, SF3B3, HPRT1, HTR7, ACTR3, WDR47, ALOX5AP, MR1, CHODL, TGDS, FXN, ARFGAP2, PTPRCAP, FMO3, PIM1, NBPF10, MACC1, ZFX, RRP1, PUS3, H4C9, CSPG5, REPS1, SHOX, MYH7, SLC16A9, SLFN13, CD58, ISCA2, GDPD1, COL22A1, FNBP1, TRMO, PPP1R18, BTBD9, ARAP1, KTN1, TMA16, ACCS, BRDT, STAU1, PHKA1, ZMAT2, NTNG2, TMEM31, POP5, XKR9, RSAD2, LYPD2, CEP70, TPPP3, KLHL11, CLDN10, DRICH1, DGKG, RUFY2, CDCA4, ZNF658, AADAT, SGF29, AKR1B10, KAT6A, CIDEC, CUL2, OSR2, PCDH11X, CT45A1, FSTL5, PTPRU, ARHGDIB, DEFB107B, CPSF3, BTG3, IHO1, BET1, SPATA13, C8A, IGIP, KDM6A, NEIL3, UBE2D3, SSUH2, WNT2B, DDI2, ITGBL1, MEFV, LARS1, BBOX1, MTMR4, ELMOD3, PKIB, CCDC102B, ANGPTL5, PCDHGB7, DUS2, GAP43, DNAH12, ZNF354C, NT5DC1, LSG1, RPGR, PCDHGB5, TRIM37, RAD54L, TRAK1, WDR11, DHRS3, PIWIL2, FAM186B, WDR36, IPO9, CDCA5, RCBTB2, ZNF800, NUDT14, SETD5, RAB5IF, CBLB, TGM1, ZNF439, VCF1, XRCC3, CTNNB1, ZNF577, CYP4A22, NKTR, NDUFB5, A1CF, ZNF433, KCNK1, C22orf39, CNN1, AFG2A, CCDC138, CYBC1, RIPK3, ERICH2, TINAG, AMN1, EPM2A, TSLIG2, CNPY2, PCDHGB3, SYNJ2BP-COX16, FAM120AOS, GRSF1, NHLRC2, ZNF383, PI3, GTF2I, IL17RE, KIF18A, MLN, RNF32, TICRR, PROCA1, PGPEP1L, AIG1, ADGRG1, KRTAP21-2, LYPLA1, ECI1, PARK7, USP34, ACTC1, PPAT, TIMM10, HFM1, SLC22A17, AP4B1, KRTAP27-1, UBE2QL1, SAMD7, PDE4A, OR8D2, PSMA8, TNFAIP2, RFWD3, IFT57, C12orf57, SMIM43, TTC19, SCAND3, SFXN2, KLHL4, PIBF1, PCDHGA3, CYP2B6, SQOR, FBXL17, SLC10A1, NAA25, DNER, PDCD4, GFPT1, UGT2A3, DEFB118, SRP14, AKAP7, STON1, MAN1A2, TSHB, VRTN, IQCH, ILK, NAA16, PTGS1, HARS2, LPAR5, ANK1, ZNF77, DTWD1, PWWP3B, SNCAIP, KCNS2, SYNPO2L, ZNF559-ZNF177, UST, TMEM106C, LIMS1, ZNF534, SRSF4, WLS, OCRL, SCLT1, GUCA1C, RAB3B, ACADM, STXBP5L, TMCO5A, ENSA, SAXO6, TIA1, GFOD1, KLHL36, NR1H2, OR6C74, ZNF160, CLVS2, TRMT10C, PRPF31, H4C16, ZNF132, NGRN, SLC9A2, CEP128, SOST, TTC3, GDE1, KCNJ1, UBE3A, FAM76B, PLEK, KRTAP4-3, RASGRF1, TMCO1, C1orf141, BBX, RP2, B4GALT3, LYSMD3, MTIF2, SPIN1, RASAL1, HOXB2, FBLN7, CYP4V2, NEU1, CMC4, DYNC1LI2, CHPF, CLPP, NKX2-8, NUDT17, MASP1, REG3A, SLC25A21, ITGA4, ARMCX4, SERPINI1, SYT16, RFPL4B, NIPAL3, NDP, KRT20, PCDHGA7, BORCS5, ADAM29, APOC2, ZNF705A, NME7, LRCH2, MALRD1, MYD88, TMX1, MMEL1, AMY1B, UBE2F, TENT5C, CCSER1, PRR23E, RAB41, SHPRH, TOPORS, HSF2BP, OSMR, AHRR, CFAP20DC, ATP7A, MMP28, AMY1A, ABCA1, TOX, NCR2, AFMID, RFX7, GMPS, GBP5, BANK1, DYDC1, SEMA6D, SAA2, CEP15, NSMCE2, CCNG1, DKC1, HDLBP, PTGR3, ZKSCAN2, MMP10, PES1, ZNF730, LRP12, BMPR1A, ZNF326, CDH20, GRK3, INPP5J, TBCEL, MLLT3, NAP1L1, TCTN3, TACC1, DNM3, LIMA1, MEIOC, PCDHGA9, CTSC, DYRK1A, SPTBN2, LMNTD1, TIMMDC1, MAPK4, TMF1, IPO7, RFC1, KIFBP, DNAI4, PDGFRL, ZMPSTE24, RNF170, MOCS1, IFNK, MANBA, SLC7A3, EAPP, SMC4, ATP6V0A2, JHY, TCF4, SLC25A16, CHCHD2, DCBLD1, CORIN, NANOGNB, NDNF, PTP4A1, KICS2, MCM3AP, CD164, MSH2, CHRND, PCDHGA2, POC1B, MRPL50, PCDHGA4, DLG5, MYO10, CHD9, MAD2L1, NDRG2, HACD1, XG, TRUB2, KLHL27, MORC4, ACTMAP, KIF3B, SNX21, RBPMS, SCML4, FAM162B, NAT10, GYPE, OGA, TMEM63B, YAF2, CFL2, SYNE2, EIF1, AZIN1, MSL3, ATL2, NUMBL, DIMT1, NDUFA10, ZNF816, CLEC14A, IRF5, PAN3, IDE, UBE2NL, UBE2E3, ZNF107, SETBP1, GOLGA2, AARS1, BOD1L1, TRDN, NUDT3, ZNF280B, CDK7, FUNDC2, C17orf75, ZBTB38, ZFP90, FGF16, FRMD3, ELOVL5, MRPL9, FAM110B, OSBPL2, SDHD, RASIP1, ZNF555, KIF5B, REM1, VCPKMT, DHX8, NAPB, SMNDC1, AQP1, ZCCHC9, FGFBP1, SEC14L1, FRYL, PRAMEF9, ADAM32, RPL22, EFEMP1, TNFRSF11A, DISC1, CYRIB, RHBDL2, F2RL2, CCR4, NPPA, BCOR, TRIM55, CEP135, NDFIP1, PPFIBP2, CTAG1A, ZKSCAN7, PCYT2, CLYBL, ZNF79, ZNF23, CENPN, XIRP1, TFDP2, DCLK1, IL11RA, IGF1R, HSPB7, LNPK, TAP1, PIEZO1, EVI2A, PCDHGB6, KDM7A, EMSY, XIRP2, YRDC, DSN1, ATN1, ZNF684, CMYA5, PCDHGA8, DOK6, WASHC3, PHLPP2, LSM3, TNFRSF19, VCL, ZBTB44, ZEB1, HMGN3, UBXN10, KLF12, LRTOMT, KRTAP5-4, KIF13A, SNTB1, DBF4, ROCK2, ACVR2A, WDR53, DUSP26, LSM1, ZC3H4, IRAG1, SGK3, APOA1, CLN3, CNGA4, TBCB, PCDHGA12, GDPD2, ITGB2, CREBZF, GPRC6A, NHP2, LDB2, TP53BP2, KCNIP2, NQO2, CASR, CAMKK1, FUT8, COPS8, RFTN2, MEPE, PPT1, CMTM7, MYOZ1, PIP4P2, SACK1C, SLAMF8, TBC1D32, TMEM123, FGF12, ALKBH1, WTAP, AFF1, SPAG5, SKP2, MAEL, LARP1B, ZNF484, SYNDIG1L, FGFR2, ST18, FAM151B, TMEM69, RPL22L1, GOT2, H2AZ2, ZNF571, PSMA1, KIAA0319, RGPD8, SERPINB11, PLCB4, CXCR4, GGT7, SLC17A3, MS4A2, KNSTRN, LGALS8, CLPX, RAB9B, ZNF792, FOXO6, HDX, TFB1M, LUC7L3, TSSK1B, PRORP, KLC2, SSX4, RRM2, RABGAP1L, SMAD2, SDAD1, LPAR4, ILKAP, KBTBD2, MIMS1, BTN1A1, GFRA1, CRYGN, RRP7A, HAVCR2, RPA4, GNG2, IRF6, TSACC, PCDHGC4, KLHL34, BAIAP2, DDO, OPRM1, DAPK2, PTGS2, KIAA0586, CRISPLD2, TRPC3, DCC, GLIS3, TESPA1, NHERF4, FAM162A, FOS, LEFTY2, ANO10, ITSN1, SPICE1, LYRM4, LAMB4, PFKFB2, MAP1LC3C, TFPI, GREB1L, RNASET2, CDYL, ZNF844, ATP1B3, PMP22, SLC1A2, UBR1, CPXCR1, TEDC2, ELL3, THBD, NKRF, TMLHE, TRIM71, ADGRD1, CUL4B, SPATA21, TEKTIP1, C1QTNF9, NTRK2, LMCD1, PRSS58, MORF4L1, MYO18B, TGIF1, GLDN, BNIPL, KLHL23, DENND2C, PTRH2, LRRN3, CA12, ZNF280A, CCDC83, POF1B, DDX31, MECP2, NDRG4, PCDHGA5, PHF3, TMX4, LDB3, H3C11, INTS12, PRELID3B, LAMB1, USP26, MMP8, SSC4D, CDH18, H3-3B, PASD1, GPC5, RFX2, PRDM5, H2BC17, AMDHD1, EML4, RNPC3, C14orf132, CHEK2, FMR1, FRRS1, EXOSC1, TMPRSS11E, RNASE13, AP1S2, CACYBP, KLHL2, P3H4, DENND2B, FIRRM, MOB1B, PCSK5, TNFRSF10D, BRME1, PTGDR, VPS9D1, NT5C3A, HES5, TMPO, NBPF15, NAPG, ANK3, CNOT4, BCAS3, DYSF, CEP164, ANKRD27, ZNF236, HBE1, HOXA9, CCDC89, POU2F1, PCNX2, SLC17A4, CASP10, ATPAF1, MYOF, VSTM4, LMBRD2, UBE2R2, SLC25A29, TEK, AHNAK, ZNF718, CT45A3, TTBK2, RLBP1, C8orf44-SGK3, LTBP1, GRB7, ZDHHC11, C14orf39, ZCCHC14, MYCBP, MRPL42, ATG4A, MAGEF1, DPY19L4, MYCL, SOD1, ADGRE1, PCDHGC5, FLT1, CWC27, HSF2, EWSR1, HLA-DOB, PLA2G4C, FLAD1, OLFM3, ESCO1, FLT3, TEX15, PLEKHG3, CCDC85A, ZNF121, PBXIP1, CARD18, SYNJ2BP, NADK2, CIAO3, IST1, ROCK1, SPPL2A, SCNN1B, LRRC57, MMUT, CHP2, CKM, SYT5, PIGV, EBF1, TRIM23, SLC61A1, OSBP, SERPINE2, CAV2, SP8, CKAP5, CROCC, CXCL17, CRMP1, MAPKAPK5, PCDH19, WASHC4, AAK1, AASDHPPT, DEUP1, MDC1, IL18RAP, TMC5, NUBP2, USP6NL, STX16, FAM181A, CAMK2D, EIF4A2, CLK3, MAEA, GFM2, CCDC125, CHRDL2, PJA2, MYO3B, NPM1, GABARAP, TAX1BP1, RLIM, TARS3, TNRC6B, EFCAB14, SHOC1, CDO1, JADE2, ERBIN, IL18, RPP25L, HACL2, PCDHB7, TMED5, METTL17, CIRBP, MIEF1, SLMAP, PDE3A, DYRK2, CD209, FHL5, CHRDL1, GNAI2, ARX, PRAMEF15, DCAF8L1, ERMN, PPP1R10, PTGES, AGTRAP, CCT6B, P2RY2, OSGEPL1, CALR, SETMAR, PIK3C2B, OTOR, MFF, CDKL1, HM13, TMEM53, UBXN2A, TOP2A, PCDHGA10, OSCAR, ZNF234, MSANTD4, HCRTR1, TMEM184C, IFT81, PKNOX2, ASB3, ARV1, LRFN5, JUN, FBXO30, DIP2C, ANK2, DECR1, FAM167A, ZNF324B, RALA, FBP1, ZNF569, RBM48, AHR, FBLN1, RASGRF2, NXPH3, GNAS, GIT2, ZNF181, FRMD4A, SLC33A1, ST7L, ST8SIA6, PRG4, TAC3, CT45A6, ZNF382, TNKS, NMNAT3, FOCAD, METTL15, DEDD2, GDF10, UHMK1, MB, NUP133, SLITRK1, TMEM132D, BPIFA3, IRAG2, RAP2C, ZNF763, HSPA13, DENR, PPA2, SLC9C2, TMBIM1, TRIM9, SNX29, DPY30, OXSM, THAP11, ABCC9, ZNF606, ATP11C, PHOSPHO2-KLHL23, ASNS, TLCD4, MAPRE3, LYPLAL1, PCDHGA11, LEPROTL1, SUV39H1, ZNF282, RPRD1A, PPP6R3, CSH2, DSC2, KRTAP13-3, IRF9, ASH1L, ALKBH5, ZNF219, LILRA4, STAM, SIK2, FYTTD1, GSN, CHRM3, PRKCI, LIG4, SPATA25, ITGA8, FLCN, TMEM200A, SGTB, ZNF74, C5, CDIN1, SPTBN1, DPP6, AMY1C, ASPH, YBX3, CYLC1, C5orf52, PDZD11, PPP2CA, SIAE, JADE3, THRB, TMEM217, CFAP61, UBR3, CDCA7L, UNKL, OPHN1, CLXN, MIER1, AP2M1, AP5B1, SGCG, SYT14, TIMP3, STK11IP, KCNIP4, PSMD12, ASTE1, TXLNG, APOBR, ANKRD22, RANBP10, SOX17, ACSL5, CDC42, SAMD4A, ACAT1, CCDC62, KIAA2013, TMED3, CCT5, MTCP1, DHX36, C1orf21, GTF2E2, JAM3, C2orf69, GMNC, CNOT7, PRPF39, YKT6, RNF144B, UTF1, PMPCA, EPG5, PLCD4, ZNF783, PHF11, CCT8L2, OR8J3, DEFB107A, TRIM34, SCAPER, ATP10B, SNED1, ZNF343, TMCC3, USP37, CDC42SE2, C8B, SBK1, EEF1AKMT2, SENP6, GPR37, PRP4K, TTC31, MBNL2, PTPRO, REM2, BTAF1, LYPD8, CENPC, SEC24A, SLC30A7, CNTD1, ARMCX5, SCGB2A2, C9orf72, CHADL, KRT32, PCGF5, GAPT, ATP7B, NPHP4, NPEPPS, CRAMP1, KANK1, CD63, TNFSF10, BAGE, GTPBP10, PLA2G7, GINM1, AMFR, PSAT1, ZNF630, NCMAP, COL6A3, DNAH9, OLR1, PDHA2, ACE2, KBTBD8, HOXD10, MATN2, RASSF8, PRMT6, PNPLA8, RHD, ATPSCKMT, ANKIB1, SMOX, PNMA2, PRDM15, SUCO, C1orf74, MYO15A, SCAF1, DRC5, ZMYND12, HYKK, GPR85, KCNV1, PHB2, HP1BP3, PRAMEF13, ZSCAN26, RTL3, TBX1, SPRR3, CFAP44, CNNM4, PRKCE, CD7, PPP1R12A, NOTCH1, PCDHGB1, CNTROB, TINF2, RBM14, ISYNA1, MPI, ABCA9, CENPE, STMN1, IP6K2, P2RY13, ADGRL4, CLPB, IL36B, PRAMEF5, ADAMTS8, IL5RA, ZNF587B, SEC24C, TRIM31, PRKAR2A, GUF1, TRIM24, ELP5, PFKP, VPS37A, ARGLU1, NIPAL2, HDAC4, DDX3Y, RASGEF1B, F13A1, JAM2, ODAM, RABL6, SCYL1, PITPNA, KRABD1, KANK2
Column: 204_2018_2170_MOESM1_ESM.xls-Tabelle1-Unnamed_9
Caption: Supplementary material 1 (XLS 471 KB)

Genes (14): DES, MYH7, PYGM, LDB3, MYOM2, COX6A2, CKM, FHL2, GJA5, KCNN2, ATP1A2, MYL3, NRAP, ARG2
Column: 204_2018_2170_MOESM1_ESM.xls-Tabelle1-Unnamed_11
Caption: Supplementary material 1 (XLS 471 KB)

Paper: PMC5882643 (part 2 of 2)
